Paper: PMC9418252
Source: Rummagene, which extracts columns of genes from supplementary tables. Genes are given as human symbols even where the study used another organism, and not in the table's order.

Column: 41598_2022_Article_18235.nxml--No; 41598_2022_Article_18235.nxml--Testing
Caption: be done in the same manner. Nine different testing cases are shown in Table **5**  Testing casesC1C2C3C4C5C6C7C8C9
Genes (7): C2, C3, C4A, C5, C6, C7, C9
